Paper: PMC3472644
Gene lists read by software from the paper's tables and supplementary files (Rummagene). Names were converted to human gene symbols, whatever the organism studied; row order is not kept.

Column: v1.xml-Table_I-Unnamed_0
Genes (8): IL17A IL2 IL10 IL13 CCL2 IL4 IL6 IL5

Column: v1.xml-Table_II-Unnamed_0
Genes (10): IL10 IL15 IL17A IL4 IL13 CCL2 IL7 IL5 IL6 IL2
